Paper: PMC9146311
Source: Rummagene, which extracts columns of genes from supplementary tables. Genes are given as human symbols even where the study used another organism, and not in the table's order.

Column: molecules-27-03333.nxml--Position
Caption: precursor metabolite–1 δ 2.60 ppm. The remaining two methyls are vinyl (Table 1 and **Table 2**)  13C NMR spectroscopic data of metabolite–1 and respective oxime–1 (in CDCl3 at 150 MHz)δH (ppm)C1C2C3C4C5C6C7C8C9C10C11C12C13
Genes (9): C5, C4A, C7, C3, C12orf57, C9, C2, C6, SUPT20H
